Paper: PMC3601095
Source: Rummagene, which extracts columns of genes from supplementary tables. Genes are given as human symbols even where the study used another organism, and not in the table's order.

Column: pone.0058913.s001.doc-0-Gene_name
Caption: of relative mRNA expression using the comparative Ct method. Primers used are listed in **Table S1**  Primers used for real time-PCR. (DOC)  Click here for additional data file
Genes (6): GAPDH, IL10, IL6, MMP9, PCNA, PDGFA
